Paper: PMC10978884 (part 1 of 3)
Source: Rummagene, which extracts columns of genes from supplementary tables. Genes are given as human symbols even where the study used another organism, and not in the table's order.

Column: 41598_2024_56328_MOESM2_ESM.xlsx-Astrocytes-gene_name
Genes (799): AARS1, ABCA12, ABCA4, ABRACL, ABRAXAS2, ACADVL, ACAT1, ACLY, ACOT7, ACTA1, ACTA2, ACTBL2, ACTG1, ACTN1, ACTN2, ACTN3, ACTN4, ACTR1A, ACTR3, ADAM9, ADH5, AFM, AHCY, AHSG, AK1, AK9, AKAP12, AKR1A1, ALB, ALCAM, ALDH1B1, ALDOA, ALDOC, ALKBH3, AMPD2, ANKRD24, ANKRD27, ANKRD30B, ANKRD62, ANP32A, ANP32B, ANXA1, ANXA11, ANXA2, ANXA3, ANXA5, ANXA6, AP1B1, AP2A1, AP2A2, AP2B1, AP2M1, APEX1, APMAP, APOA1, ARCN1, ARF4, ARF5, ARG1, ARHGAP1, ARHGDIA, ARHGEF11, ARL6IP5, ARL8A, ARPC1B, ARPC3, ARPC4, ASNS, ASPH, ATIC, ATOX1, ATP1A1, ATP1A2, ATP1A3, ATP2A1, ATP2A2, ATP4A, ATP5F1A, ATP5F1B, ATP5MF, ATP5PD, ATP5PF, ATP5PO, ATP6V1B2, ATXN10, B2M, BAG3, BAHCC1, BANF1, BASP1, BAX, BCAT1, BICD1, BLMH, BTF3, BZW1, C10orf90, C1orf122, C1orf87, CAD, CALD1, CALM1, CALR, CALU, CAMK2D, CANX, CAP1, CAPN2, CAPNS1, CAPZA1, CAPZA2, CAVIN1, CCDC57, CCDC73, CCDC77, CCDC88A, CCT2, CCT3, CCT4, CCT5, CCT6A, CCT7, CCT8, CD59, CD99, CDC37, CDC42, CDC42BPB, CDH13, CFAP58, CFB, CFL1, CFL2, CGNL1, CHIC2, CHORDC1, CHRAC1, CKAP4, CKB, CLIC1, CLIC4, CLTC, CLTCL1, CMPK1, CNN2, CNN3, CNPY2, COG4, COL1A1, COL6A1, COLGALT1, COPA, COPB1, COPB2, COPG1, COPG2, CORO1C, CPNE1, CROCC, CRTAP, CTNNA1, CTNND1, CTPS1, CTSB, CTSD, CUTA, CYB5R3, CYP4Z1, DAZAP1, DBN1, DCDC2C, DDOST, DDX1, DDX18, DDX39A, DDX39B, DDX3X, DDX3Y, DDX46, DDX6, DECR1, DES, DHX15, DHX9, DIS3, DLD, DLST, DNA2, DNAI3, DNAJB4, DNM1L, DRG1, DSTN, DTHD1, DYNC1LI2, DYNLRB2, ECHS1, EEF1B2, EEF1D, EEF1G, EEF2, EFHD1, EHD1, EHD2, EIF2S1, EIF3A, EIF3I, EIF3M, EIF4A1, EIF4A2, EIF4A3, EIF4G1, EIF4H, EIF5, EIF5A, EIF5A2, EIF5AL1, EIF6, ENO1, ENO2, ENO3, ERLIN1, ERLIN2, ERO1A, ERP29, ESD, ESYT1, ETFA, EVPL, EVPLL, EZR, FERMT2, FHL1, FHL2, FIS1, FKBP10, FLII, FLNA, FLNB, FLNC, FN1, FSCN1, FUS, FUT8, G3BP1, G6PD, GANAB, GAPDH, GARS1, GART, GC, GCK, GDI1, GDI2, GFAP, GINS2, GNAI2, GNB1, GNG12, GNS, GPC1, GPI, GRPEL1, GSDME, GSN, GSTO1, GSTP1, H1-2, H2AC14, H2BC9, H3-5, H3C1, H3C15, H4C1, HADH, HADHA, HADHB, HARS1, HBA1, HCFC1R1, HDGF, HDLBP, HK1, HLA-A, HLA-B, HLA-G, HMGA2, HNRNPA1, HNRNPA1L2, HNRNPA2B1, HNRNPA3, HNRNPAB, HNRNPC, HNRNPCL1, HNRNPD, HNRNPF, HNRNPH1, HNRNPH2, HNRNPH3, HNRNPK, HNRNPL, HNRNPM, HNRNPR, HNRNPU, HP1BP3, HPX, HRG, HSP90AA1, HSP90AB1, HSP90B1, HSPA1B, HSPA1L, HSPA2, HSPA4, HSPA5, HSPA6, HSPA8, HSPA9, HSPB1, HSPD1, HSPE1, HSPH1, HYOU1, ICA1, ICE1, IDH2, IFI16, IGF2BP2, IGF2BP3, IGFALS, IKZF3, ILF3, ILK, INA, INF2, IPO5, IPO7, IQGAP1, ITGA3, ITGAV, ITGB1, ITIH2, KAT2A, KDELR3, KHDRBS1, KHSRP, KIF18A, KIF27, KIF5B, KLLN, KPNB1, LAMP2, LARS1, LASP1, LCP1, LDHA, LDHAL6A, LDHAL6B, LDHB, LDHC, LGALS1, LGALS3, LGMN, LMNA, LMNB1, LMNB2, LOXL2, LRRC40, LRRC59, LRRFIP1, LSM4, LYPLA1, MANF, MAP1B, MAP2K2, MAP3K1, MAP3K15, MAP3K4, MAP4, MAPDA, MAPK1, MAPRE1, MARCKS, MARCO, MATR3, MDH1, MDH2, MIF, MOGS, MORC2, MPDU1, MRAS, MRC2, MRPL44, MSN, MT-CO2, MT2A, MTAP, MTHFD1, MVP, MYH10, MYH11, MYH14, MYH3, MYH8, MYH9, MYL12A, MYL6, MYL6B, MYL9, NACA, NAGK, NAP1L1, NARS1, NDUFA9, NDUFAB1, NEFH, NEFM, NES, NFKB2, NIBAN2, NIN, NME1, NME2, NME8, NMT2, NONO, NPEPPS, NPHP3, NPM1, NRXN2, NT5DC3, NTMT2, NUCB1, NUCLEOLIN, NUTF2, OLA1, OPTN, OSTC, P3H1, P3H3, P4HA1, P4HA2, P4HB, PA2G4, PABPC1, PABPC3, PABPC4, PADI2, PADI4, PAFAH1B2, PAPSS1, PAPSS2, PARK7, PARP1, PAWR, PCBP1, PCBP2, PCBP3, PCLAF, PCNA, PCYT1B, PDE4DIP, PDIA3, PDIA4, PDIA6, PDLIM1, PDLIM5, PDLIM7, PDXK, PEA15, PEBP1, PEPD, PFKP, PFN1, PGAM1, PGAM2, PGAM4, PGD, PGK1, PGK2, PGM1, PHB1, PHF5A, PHGDH, PHPT1, PICALM, PIK3CD, PIN1, PKLR, PKM, PLBD2, PLIN3, PLOD1, PLOD2, PLS3, PMFBP1, POGLUT3, POLR2B, POTEE, POTEJ, PPA1, PPFIA3, PPIA, PPIB, PPME1, PPP1CA, PPP1CB, PPP1R18, PPP2R1A, PPP2R1B, PRDX1, PRDX2, PRDX3, PRDX4, PRDX5, PRDX6, PRIM1, PRKCSH, PRPF8, PRPH, PSAP, PSAT1, PSMA4, PSMA6, PSMA7, PSMB2, PSMC1, PSMC2, PSMC3, PSMC4, PSMC5, PSMC6, PSMD1, PSMD11, PSMD2, PSME2, PTMA, PXN, PYGB, QARS1, QNG1, RAB10, RAB14, RAB15, RAB1A, RAB1B, RAB21, RAB35, RAB39B, RAB7A, RAB8A, RABGAP1, RACK1, RAD23B, RAD50, RALB, RAN, RAP1A, RAP1B, RAP1GDS1, RAPH1, RARS1, RASGRF2, RB1CC1, RBP1, RCN1, RDX, RHOA, RHOC, RIPOR1, RNH1, RO60, RPGRIP1L, RPL10, RPL10A, RPL12, RPL13, RPL14, RPL17, RPL18, RPL19, RPL22, RPL23, RPL24, RPL28, RPL29, RPL3, RPL30, RPL32, RPL34, RPL35, RPL36AL, RPL4, RPL5, RPL6, RPL7, RPL8, RPL9, RPLP0, RPLP1, RPN1, RPN2, RPS10, RPS12, RPS13, RPS14, RPS15, RPS16, RPS17, RPS18, RPS2, RPS20, RPS23, RPS24, RPS27A, RPS28, RPS3, RPS3A, RPS4X, RPS4Y1, RPS5, RPS6, RPS7, RPS8, RPSA, RRBP1, RRM2, RSU1, RTN4, RTRAF, RUVBL1, S100A11, SAPCD2, SAR1A, SARS1, SBDS, SCARB2, SCFD1, SCRN1, SDCBP2, SEC22B, SEC23A, SEC23B, SEC24C, SEPTIN11, SEPTIN2, SEPTIN7, SEPTIN9, SERBP1, SERPINE1, SERPINH1, SFPQ, SFXN1, SFXN3, SH2D1B, SH3BGRL, SH3BGRL3, SH3GLB1, SHMT1, SHMT2, SLC1A5, SLC25A3, SLC25A31, SLC25A6, SLC2A1, SLC3A2, SLC75A1, SLC7A5, SLF1, SMS, SNAP91, SND1, SNRPA1, SNRPD3, SNRPE, SNRPF, SOD1, SPTAN1, SPTBN1, SPTBN4, SRP14, SRSF10, SRSF3, SSB, SSR1, SSR4, STIP1, STK25, STMN2, STOML2, SUCLG2, SURF4, SYNCRIP, TAGLN, TAGLN2, TAGLN3, TARDBP, TARS1, TBCB, TBX2, TCP1, TECR, TES, TFRC, TGFBI, TGM2, THBS1, TICRR, TKT, TLN1, TMED10, TMED4, TMED9, TMEM214, TMEM33, TMOD2, TMSB4X, TMTC3, TNC, TOLLIP, TOPAZ1, TPI1, TPM1, TPM3, TPM4, TPR, TPT1, TRAP1, TRIM10, TRIM13, TSPO, TTC21A, TTYH3, TUBA1A, TUBA1C, TUBA3D, TUBA4A, TUBA8, TUBAL3, TUBB, TUBB1, TUBB2A, TUBB3, TUBB4A, TUBB6, TUBB8B, TUFM, TXN, TXNDC5, TXNRD1, UBA1, UBA52, UBAP2L, UBE2L3, UBE2L5, UBE2M, UBE2N, UCHL1, UCHL3, UGDH, UGGT1, UROD, USO1, USP38, USP44, USP5, VARS1, VASP, VAT1, VCL, VCP, VDAC1, VDAC2, VDAC3, VEPH1, VIM, VPS45, VPS50, VTN, VWA3B, WARS1, WDR1, XPNPEP1, XPO1, XRCC5, XRCC6, YBX1, YBX3, YWHAB, YWHAE, YWHAG, YWHAH, YWHAQ, YWHAZ, ZAP70, ZNF253, ZNF776, ZYX

Column: 41598_2024_56328_MOESM2_ESM.xlsx-Neurons-gene_name
Genes (1116): AARS1, ABAT, ABCD3, ABHD10, ABHD12B, ABLIM1, ABRACL, ACAA1, ACADVL, ACAT1, ACAT2, ACO2, ACOT7, ACP1, ACSBG1, ACSL4, ACTA1, ACTA2, ACTB, ACTBL2, ACTG1, ACTN1, ACTN2, ACTN3, ACTN4, ACTR1A, ACTR2, ACTR3, ACTR3B, ADD1, ADH5, AEN, AHCY, AHCYL2, AK1, AK3, AK5, AKR1A1, AKR1B1, AKR7A2, ALB, ALCAM, ALDH18A1, ALDH2, ALDH3A2, ALDH5A1, ALDH6A1, ALDH7A1, ALDH9A1, ALDOA, ALDOC, ALYREF, ANKHD1, ANKRD35, ANKRD62, ANP32A, ANP32B, ANXA1, ANXA2, ANXA5, ANXA6, ANXA7, AP1B1, AP1M1, AP2A1, AP2A2, AP2B1, AP2M1, APEH, APEX1, API5, APMAP, APOL4, APRT, ARF3, ARF4, ARF5, ARHGAP1, ARHGDIA, ARHGEF11, ARL3, ARL5B, ARL6IP5, ARL8B, ARPC1A, ARPC2, ARPC3, ARPC4, ARPC5, ASAH1, ASNS, ASS1, ATAT1, ATIC, ATP12A, ATP1A1, ATP1A2, ATP1A3, ATP1A4, ATP1B1, ATP2A2, ATP2B1, ATP2B2, ATP2B4, ATP4A, ATP5F1A, ATP5F1B, ATP5F1C, ATP5MF, ATP5MG, ATP5PB, ATP5PD, ATP5PO, ATP6V1A, ATP6V1B1, ATP6V1B2, ATP6V1E1, ATP6V1G1, ATXN10, BANF1, BASP1, BAX, BICD1, BKGD, BLMH, BLVRA, BRK1, BTAF1, BTF3, BZW1, BZW2, C4A, CA2, CAB39, CAB39L, CAD, CALD1, CALR, CALU, CAMK2A, CAMK2D, CAMK2G, CAND1, CANX, CAP1, CAPN1, CAPN2, CAPNS1, CAPZA1, CAPZA2, CAPZB, CASP8AP2, CAST, CAT, CAV3, CAVIN2, CBR1, CBR3, CBX1, CBX3, CCAR2, CCDC169, CCDC47, CCDC7, CCDC88A, CCT2, CCT3, CCT4, CCT5, CCT6A, CCT6B, CCT7, CCT8, CD44, CD99, CDC37, CDC42, CDC73, CDCA8, CDKL3, CDKN1A, CDS2, CEP120, CEP55, CETN1, CFAP58, CFL1, CFL2, CHD8, CIAO1, CIRBP, CKAP4, CKB, CLIC1, CLIC4, CLTC, CLTCL1, CLU, CMAS, CMPK1, CNBP, CNDP2, CNGA2, CNN2, CNN3, COL26A1, COPA, COPB1, COPB2, COPE, COPG1, COPS4, CORO1C, COTL1, COX5A, COX7A2, CPNE1, CPNE2, CPNE3, CPNE4, CPNE5, CPNE6, CPNE7, CPNE8, CPNE9, CPSF6, CRABP1, CRIP2, CRKL, CRMP1, CRTAP, CRYZ, CS, CSE1L, CSNK2A3, CSRP1, CSRP2, CTAGE9, CTNNA1, CTNNA2, CTNNB1, CTNND1, CTPS2, CTSB, CTSC, CTSD, CUL3, CUTA, CYB5R3, CYCS, CYFIP1, CYFIP2, CYRIA, CYRIB, DARS1, DAZAP1, DBN1, DBNL, DCD, DCLK1, DCLK2, DCTN1, DCTN2, DCX, DDAH1, DDAH2, DDOST, DDX1, DDX17, DDX18, DDX39A, DDX39B, DDX3X, DDX5, DDX6, DECR1, DES, DHX15, DHX9, DLAT, DLD, DLST, DNAJB1, DNAJB4, DNM1L, DNM2, DNM3, DPP3, DPYS, DPYSL2, DPYSL3, DPYSL4, DPYSL5, DSTN, DYNC1I2, DYNC1LI2, DYNLRB1, DYNLT1, ECH1, ECHS1, EEF1A2, EEF1AKMT1, EEF1D, EEF1G, EEF2, EFTUD2, EIF2AK2, EIF2S1, EIF2S3, EIF3A, EIF3B, EIF3E, EIF3F, EIF3L, EIF4A1, EIF4A2, EIF4A3, EIF4G2, EIF4H, EIF5A, EIF6, ELAVL1, ELOB, ENO1, ENO2, ENO3, ENOPH1, ERP29, ESD, ESYT1, ETFA, EWSR1, EZR, FABP5, FABP7, FAIM, FAM194C, FANCM, FARP1, FASN, FDPS, FDXR, FERMT2, FGFBP3, FH, FHL1, FIS1, FKBP10, FKBP3, FLNA, FLNB, FLNC, FLOT1, FRMD1, FSCN1, FSIP1, FUBP1, FUBP3, FUS, G3BP1, G6PD, GAA, GANAB, GAP43, GAPDH, GARS1, GART, GATM, GCSH, GDI1, GDI2, GET3, GFAP, GGH, GLB1, GLO1, GLOD4, GLUD1, GLUD2, GM2A, GNA12, GNA13, GNAI1, GNAI2, GNAI3, GNAL, GNAO1, GNAQ, GNAS, GNAT1, GNAT2, GNAT3, GNB1, GNB2, GNB4, GNG12, GNG2, GNPDA1, GNS, GORASP2, GOT1, GOT2, GPC4, GPI, GPM6B, GPNMB, GPX1, GRHPR, GSN, GSPT1, GSTM2, GSTM3, GSTO1, GSTP1, H1-2, H1-5, H2AC14, H2AX, H2AZ1, H2BC21, H2BC9, H3-3A, H4C1, HADH, HADHA, HADHB, HBA1, HDAC2, HDHD2, HEXA, HIBADH, HINT1, HIRA, HK1, HLA-B, HMGB1, HMGB2, HMGB3, HMGCS1, HNRNPA0, HNRNPA1, HNRNPA1L2, HNRNPA2B1, HNRNPA3, HNRNPAB, HNRNPC, HNRNPCL1, HNRNPD, HNRNPDL, HNRNPF, HNRNPH1, HNRNPH2, HNRNPH3, HNRNPK, HNRNPL, HNRNPM, HNRNPR, HNRNPU, HNRNPUL1, HNRNPUL2, HP1BP3, HPCA, HPCAL1, HPRT1, HRAS, HSD17B10, HSD17B12, HSD17B4, HSDL2, HSP90AA1, HSP90AB1, HSP90B1, HSPA1B, HSPA1L, HSPA2, HSPA4, HSPA4L, HSPA5, HSPA6, HSPA8, HSPA9, HSPB1, HSPD1, HSPE1, HSPH1, HTRA1, HYOU1, IARS1, IDH1, IDH2, IFITM2, IGF2BP1, IGF2BP2, IGF2BP3, ILF2, ILF3, IMMT, INA, IPO5, IPO7, IQGAP1, ISYNA1, ITGB1, JPT1, JRKL, JUP, KAT2A, KATNAL2, KHDRBS1, KHSRP, KIDINS220, KIF5A, KIF5B, KIF5C, KLC2, KPNA5, KPNB1, LAMB1, LAMC1, LAMP1, LAMP2, LAMTOR1, LAMTOR3, LANCL1, LAP3, LASP1, LCP1, LDAH, LDHA, LDHAL6A, LDHB, LDHC, LGALS1, LGALS3, LGALS3BP, LGALS7, LMCD1, LMNA, LMNB1, LMNB2, LRPPRC, LRRC47, LRRC59, LSM2, LTA4H, LUC7L2, LYZ, MACROH2A1, MAN2B1, MANF, MAOA, MAP1B, MAP2, MAP4, MAPK1, MAPK3, MAPRE1, MAPRE2, MAPT, MARCKS, MARCKSL1, MAT2A, MATR3, MCOLN3, MCRIP1, MDH1, MDH2, ME1, ME2, MESD, MEST, MGST3, MIF, MRPL13, MRTO4, MSI1, MSN, MT-CO2, MTHFD1, MTPN, MYEF2, MYH10, MYH11, MYH14, MYH3, MYH4, MYH8, MYH9, MYL12B, MYL2, MYL6, MYL6B, MYL9, NAB1, NACA, NAGK, NAP1L1, NAP1L4, NAPA, NAPB, NARS1, NAV3, NAXE, NBPF8, NCAM1, NCF4, NDUFA13, NDUFS8, NEFL, NEFM, NES, NIPSNAP1, NIPSNAP2, NLGN4X, NLRP5, NME1, NME2, NONO, NOP58, NOVA2, NPC2, NPEPPS, NPM1, NQO1, NRCAM, NSDHL, NSF, NSFL1C, NT5C2, NUCB1, NUCLEOLIN, NUDT21, NUDT5, NUTF2, NXN, OAT, ODAD3, OLA1, OTUB1, OXCT1, OXCT2, P4HB, PA2G4, PABPC1, PABPC1L2A, PABPC4, PAFAH1B1, PAFAH1B2, PAFAH1B3, PAICS, PAK1, PAK2, PAK3, PARK7, PARP1, PAWR, PBDC1, PCBP1, PCBP2, PCNA, PCYOX1, PDCD6, PDHB, PDIA3, PDIA4, PDIA6, PDXK, PEA15, PEBP1, PEPD, PFDN2, PFDN5, PFKL, PFKM, PFKP, PFN1, PFN2, PGAM1, PGAM2, PGD, PGK1, PGK2, PGLS, PGRMC1, PHB1, PHB2, PHF5A, PHGDH, PHKG1, PI15, PICALM, PIR, PITPNA, PKLR, PKM, PLBD2, PLD1, PLD3, PLIN3, PLPBP, PLS3, PMFBP1, PNP, POFUT1, POLK, PON2, POTEE, POTEF, POTEI, POTEJ, PPA1, PPA2, PPARD, PPIA, PPIAL4A, PPIB, PPP1CC, PPP1R7, PPP2CA, PPP2CB, PPP2R1A, PPP2R1B, PPP2R2A, PPP2R5C, PPP2R5D, PRAF2, PRCP, PRDM1, PRDX1, PRDX2, PRDX3, PRDX4, PRDX5, PRDX6, PRKACB, PRKAR2A, PRKAR2B, PRKCSH, PRKRA, PRMT5, PRPF19, PRPH, PRPS1, PRPSAP2, PRXL2A, PSAP, PSAT1, PSMA1, PSMA2, PSMA3, PSMA4, PSMA5, PSMA6, PSMA7, PSMA8, PSMB1, PSMB2, PSMB3, PSMB4, PSMB5, PSMC2, PSMC3, PSMC5, PSMC6, PSMD1, PSMD11, PSMD12, PSMD13, PSMD2, PSMD3, PSMD4, PSMD6, PSMD7, PSME1, PSME2, PSPC1, PTBP1, PTGR2, PTMA, PTPA, PTPN11, PUDP, PUF60, PYGB, PYGL, PYGM, QARS1, QDPR, QKI, RAB10, RAB11B, RAB12, RAB14, RAB15, RAB18, RAB1A, RAB1B, RAB2A, RAB2B, RAB33B, RAB35, RAB39A, RAB39B, RAB3A, RAB3C, RAB3D, RAB43, RAB4A, RAB4B, RAB5C, RAB6A, RAB6B, RAB7A, RAB8A, RAB8B, RAC1, RAC2, RACK1, RAD23B, RAN, RANBP1, RANBP6, RAP1A, RAP1B, RBM8A, RBMX, RBMXL2, RBMXL3, RCN2, RDX, RFTN1, RGL4, RHOA, RNH1, RO60, ROGDI, RP2, RPA3, RPL12, RPL13, RPL14, RPL15, RPL18, RPL22, RPL23, RPL27, RPL27A, RPL29, RPL3, RPL30, RPL36, RPL4, RPL5, RPL6, RPL7, RPL7A, RPLP0, RPLP1, RPLP2, RPN1, RPN2, RPS10, RPS11, RPS15, RPS16, RPS18, RPS19, RPS2, RPS27A, RPS28, RPS3, RPS3A, RPS4X, RPS5, RPS6, RPS7, RPS8, RPS9, RPSA, RRP12, RSF1, RSU1, RTN3, RTN4, RTRAF, RUFY3, RUVBL1, RUVBL2, S100A11, S100B, SAE1, SAMHD1, SAR1A, SAR1B, SARNP, SARS1, SATB2, SCARB2, SCP2, SCRN1, SDCBP, SEC13, SEC22B, SEC23B, SEC24C, SEC61B, SEPHS1, SEPTIN11, SEPTIN14, SEPTIN2, SEPTIN3, SEPTIN6, SEPTIN7, SEPTIN8, SEPTIN9, SERBP1, SERPINB6, SERPINC1, SERPINH1, SET, SETSIP, SF1, SF3A1, SF3B3, SFN, SFPQ, SFXN1, SFXN3, SH3BGRL, SH3BGRL3, SH3GLB1, SH3KBP1, SHMT1, SHMT2, SLC1A3, SLC25A11, SLC25A3, SLC25A31, SLC25A4, SLC25A5, SLC25A6, SLC3A2, SLC75A1, SMOC1, SMPD3, SMS, SND1, SNRNP70, SNRPD3, SNRPE, SNRPF, SNX6, SOD1, SOD2, SPR, SPTAN1, SPTBN1, SPTBN4, SRGAP2, SRI, SRP14, SRR, SRSF1, SRSF10, SRSF2, SRSF3, SRSF7, SRSF9, SSB, SSBP1, SSR4, STAT3, STIP1, STK24, STK25, STK39, STK4, STMN1, STMN2, STOML2, STRAP, STX19, STX8, STXBP1, SUGT1, SUMF2, SUMO4, SURF4, SYAP1, SYNCRIP, TAF15, TAF7, TAGLN, TAGLN2, TAGLN3, TALDO1, TARDBP, TARS1, TBC1D1, TBC1D4, TBCB, TCEA1, TCP1, TECR, TF, THBS1, TIAL1, TIGAR, TIMM13, TKFC, TKT, TLN1, TM9SF3, TMED1, TMED4, TMED9, TMEM131L, TMEM33, TMPO, TMSB4X, TMX1, TNC, TNPO1, TOLLIP, TOMM7, TOMM70, TPI1, TPM1, TPM2, TPM3, TPM4, TPP1, TPR, TPT1, TRAP1, TRIM25, TRIM28, TSG101, TSLIG3B, TSSK4, TTYH3, TUBA1A, TUBA1C, TUBA3D, TUBA3E, TUBA4A, TUBA8, TUBB, TUBB1, TUBB2A, TUBB2B, TUBB3, TUBB4A, TUBB6, TUBB8, TUFM, TXNDC17, TXNDC5, TXNL1, TXNRD1, U2AF2, UBA1, UBA52, UBE2D3, UBE2M, UBE2N, UBE2V2, UBE2Z, UBQLN1, UBQLN2, UBQLN4, UCHL1, UFM1, UGDH, UGP2, UPF1, UQCRC1, UQCRC2, USO1, USP11, USP5, VAPA, VARS1, VAT1, VAT1L, VBP1, VCL, VCP, VDAC1, VDAC2, VDAC3, VIM, VPS26A, VPS29, VPS35, VTN, WARS1, WASF2, WDR1, WIZ, XPNPEP1, XPO1, XRCC5, XRCC6, XRN1, YBX1, YBX3, YWHAB, YWHAE, YWHAG, YWHAH, YWHAQ, YWHAZ, ZNF428, ZNF723, ZYX

Column: 41598_2024_56328_MOESM2_ESM.xlsx-SH-SY5Y-gene_name
Genes (1201): AAK1, AARS1, AASDHPPT, ABAT, ABCB1, ABCF2, ACAA2, ACADM, ACADVL, ACAT1, ACLY, ACO2, ACOT7, ACSL4, ACTA1, ACTA2, ACTBL2, ACTG1, ACTN1, ACTN2, ACTN3, ACTN4, ACTR1A, ACTR3, ADAR, ADD1, ADH5, ADM, ADSS2, AFG2A, AFG2B, AGK, AGPAT1, AHCY, AIFM1, AIMP1, AIMP2, AK1, AK2, AK3, AKAP12, AKR1A1, AKR1B1, AKR7A2, AKR7L, AKT2, ALB, ALCAM, ALDH2, ALDH4A1, ALDH5A1, ALDH7A1, ALDOA, ALDOC, ANP32A, ANP32B, ANP32E, ANXA11, ANXA2, ANXA4, ANXA5, ANXA6, ANXA7, AP1B1, AP1M1, AP2A1, AP2A2, AP2B1, AP2S1, AP3M1, APEH, APEX1, API5, APMAP, APRT, ARCN1, ARF3, ARF4, ARF5, ARHGAP1, ARHGAP36, ARHGDIA, ARL3, ARL6IP5, ARMC10, ARPC1B, ARPC2, ARPC4, ARPC5, ARPC5L, ASL, ATIC, ATL1, ATP12A, ATP1A1, ATP1A2, ATP1A3, ATP1A4, ATP1B1, ATP2A1, ATP2A2, ATP2A3, ATP2B3, ATP4A, ATP5F1A, ATP5F1B, ATP5F1C, ATP5MF, ATP5MG, ATP5PB, ATP5PD, ATP5PF, ATP5PO, ATP6V1A, ATP6V1B1, ATP6V1B2, ATP7A, ATXN10, BAG6, BAX, BCAT1, BKGD, BLMH, BLVRA, BOLA2, BSG, BUB3, BZW1, BZW2, C12orf57, CACNA2D1, CACNG3, CACYBP, CALD1, CALM1, CALML4, CALR, CALU, CAND1, CANX, CAP1, CAPN1, CAPN2, CAPNS1, CAPRIN1, CAPZA1, CAPZA2, CAPZB, CARM1, CASP3, CAT, CBR1, CBX3, CCAR2, CCDC51, CCNE2, CCT2, CCT3, CCT4, CCT5, CCT6A, CCT6B, CCT7, CCT8, CD2BP2, CDC37, CDC42, CDH2, CDK1, CDK13, CDK16, CDK2, CDK5, CDK6, CFAP161, CFAP276, CFL1, CFL2, CHCHD3, CHID1, CIAO1, CILK1, CKAP4, CKB, CKMT1A, CLIC1, CLIC4, CLTC, CLTCL1, CNDP2, CNN2, CNN3, CNP, COL3A1, COLEC11, COLGALT1, COMT, COPA, COPB1, COPB2, COPE, COPG1, COPG2, COPS4, CORO1B, CORO1C, CPNE1, CPNE2, CPNE3, CPNE8, CPSF6, CPT1A, CRABP1, CRABP2, CRIP2, CRMP1, CROCC, CRYZ, CS, CSE1L, CSK, CSNK1E, CSNK2A2, CSNK2A3, CSNK2B, CSRP1, CTIF, CTNNA1, CTNNB1, CTNND1, CTPS1, CTSA, CTSB, CTSC, CTSD, CUL4A, CUTA, CYB5B, CYFIP1, CYFIP2, CYRIB, DAP3, DARS1, DAZAP1, DBN1, DBNL, DCAKD, DCLK1, DCTN1, DCTN2, DCX, DDAH1, DDAH2, DDB1, DDOST, DDX1, DDX17, DDX21, DDX23, DDX39A, DDX39B, DDX3X, DDX3Y, DDX4, DDX42, DDX5, DDX6, DECR1, DES, DFFA, DHCR7, DHX15, DHX9, DIS3, DLD, DLST, DNAJA1, DNAJB11, DNM1L, DOLPP1, DPP3, DPP7, DPYS, DPYSL2, DPYSL3, DPYSL4, DPYSL5, DRG1, DSTN, DTD1, DYNC1I2, DYNC1LI2, DYNLRB1, EBF2, ECH1, ECHS1, ECI1, EEF1A2, EEF1B2, EEF1D, EEF1E1, EEF1G, EEF2, EFTUD2, EGLN1, EIF2A, EIF2AK2, EIF2S1, EIF2S3, EIF3A, EIF3B, EIF3C, EIF3E, EIF3I, EIF3L, EIF3M, EIF4A1, EIF4A2, EIF4A3, EIF4E, EIF4G1, EIF4H, EIF5, EIF5A, EIF5AL1, EIF5B, EIF6, ELAVL4, EMC2, EMD, EMILIN1, EML4, ENAH, ENDOG, ENO1, ENO2, ENO3, ENOPH1, EPRS1, ERLIN1, ERLIN2, ERO1A, ERP29, ESD, ESYT1, ETF1, ETFA, ETNPPL, EWSR1, EXOC4, EZR, FABP5, FAHD1, FASN, FDXR, FEN1, FERMT2, FGFR2, FGFR3, FGFR4, FH, FHL1, FIS1, FKBP10, FKBP2, FKBP4, FLAD1, FLG2, FLNA, FLNB, FLNC, FLOT1, FLOT2, FSCN1, FUBP1, FUBP3, FUS, G3BP1, G6PD, GAA, GAL, GANAB, GAP43, GAPDH, GARS1, GART, GATAD2A, GATD3, GBA1, GCN1, GDAP1, GDI1, GDI2, GET3, GFAP, GGCT, GLB1, GLO1, GLOD4, GLRX3, GLUD1, GNA12, GNA13, GNA14, GNAI1, GNAI2, GNAI3, GNAL, GNAO1, GNAQ, GNAS, GNAT1, GNAT2, GNB1, GNB2, GNG8, GNPDA1, GNPNAT1, GNS, GOLGA2, GOT1, GOT2, GPD2, GPI, GPS1, GRWD1, GSDME, GSK3B, GSR, GSTK1, GSTM3, GSTO1, GSTP1, GTF2I, H1-1, H1-3, H1-5, H2AC14, H2AZ2, H2BC9, H3-3A, H4C1, HACD3, HADH, HADHA, HADHB, HARS1, HARS2, HAT1, HBA1, HBB, HCFC1, HDGF, HDHD2, HDLBP, HEXB, HGS, HK1, HKDC1, HLA-A, HMGB1, HMGB3, HNRNPA0, HNRNPA1, HNRNPA1L2, HNRNPA2B1, HNRNPA3, HNRNPAB, HNRNPCL3, HNRNPD, HNRNPDL, HNRNPF, HNRNPH1, HNRNPK, HNRNPL, HNRNPM, HNRNPR, HNRNPU, HNRNPUL1, HNRNPUL2, HP1BP3, HPRT1, HSD17B10, HSD17B12, HSD17B4, HSP90AA1, HSP90AB1, HSP90B1, HSPA1B, HSPA1L, HSPA2, HSPA4, HSPA4L, HSPA5, HSPA6, HSPA8, HSPA9, HSPB1, HSPD1, HSPE1, HSPH1, HYOU1, IAH1, IARS1, IARS2, IBTK, IDH1, IDH2, IDH3A, IGF2BP2, IGF2BP3, ILF2, ILF3, IMMT, IMPA1, INA, INPP4A, IPO5, IPO7, IPO9, IQGAP1, IRGQ, ISOC1, ISYNA1, ITGA1, ITGB1, JUP, KARS1, KATNAL2, KCNE5, KCNQ1, KHDRBS1, KHSRP, KIF5A, KIF5B, KIF5C, KLC2, KLC3, KLHL13, KPNA2, KPNB1, KTN1, LAMP1, LAMTOR1, LANCL1, LAP3, LARS1, LASP1, LDAH, LDHA, LDHAL6A, LDHAL6B, LDHB, LDHC, LETM1, LGALS1, LGALS3BP, LHPP, LIMA1, LMAN1, LMAN2, LMNA, LMNB1, LMNB2, LONP1, LPGAT1, LRPPRC, LRRC28, LRRC47, LRRC59, LSM2, LTA4H, LUC7L2, LYN, LYPLA1, LYPLA2, MACROH2A1, MAGED2, MAGOH, MAP1B, MAP4, MAPRE1, MARCKS, MARCKSL1, MARS1, MAT2A, MAT2B, MATR3, MBIP, MCCC2, MCM3, MCM4, MCM5, MCM6, MCM7, MDH1, MDH2, ME2, MGST3, MIF, MIIP, MLEC, MLKL, MMP10, MMP24OS, MOGS, MPDU1, MPST, MRPL40, MRPS17, MRTO4, MSH2, MSH6, MSN, MT-CO2, MTHFD1, MTPN, MVP, MYG1, MYH10, MYH11, MYH14, MYH9, MYL12B, MYL6, MYL6B, MYO1B, MYO1C, NACA, NAE1, NAMPT, NANS, NAP1L1, NAP1L4, NAPA, NARS1, NASP, NAXE, NBPF6, NCAM1, NCAM2, NCBP1, NDUFA10, NDUFA13, NDUFA9, NDUFS1, NDUFS3, NDUFS8, NDUFV1, NEFH, NEFL, NEFM, NES, NIF3L1, NIPSNAP1, NIPSNAP2, NIT1, NIT2, NME1, NME2, NMT1, NNT, NONO, NOP58, NPC2, NPEPPS, NPM1, NQO1, NRCAM, NSDHL, NSF, NSFL1C, NSUN2, NT5C2, NUCLEOLIN, NUDT21, NUP37, NUTF2, OAT, OGDH, OLA1, OTUB1, OXCT1, OXSR1, P3H1, P4HB, PA2G4, PABPC1, PABPC1L, PABPC3, PABPC4, PAFAH1B1, PAFAH1B2, PAFAH1B3, PAICS, PAK2, PALLD, PAPSS1, PARK7, PARP1, PCBD1, PCBP1, PCBP2, PCDH7, PCNA, PCOLCE, PCSK1N, PCYOX1, PDCD6, PDCD6IP, PDE12, PDHB, PDIA3, PDIA4, PDIA6, PDLIM1, PDLIM5, PDLIM7, PDS5A, PDS5B, PEBP1, PEPD, PFAS, PFDN1, PFDN2, PFKL, PFKP, PFN1, PFN2, PGAM1, PGAM2, PGAM4, PGD, PGK1, PGK2, PGLS, PGM1, PGM2, PHB1, PHB2, PHGDH, PIR, PITPNA, PITPNB, PKLR, PKM, PLAA, PLD3, PLEKHJ1, PLIN3, PLOD3, PLS3, PMF1, PMPCB, POR, POTEF, POTEI, POTEJ, PPA1, PPA2, PPIA, PPIAL4A, PPIB, PPM1G, PPOX, PPP1CA, PPP1CB, PPP1CC, PPP1R12A, PPP2CB, PPP2R1A, PPP2R1B, PPP2R2A, PPP2R5C, PPP3CB, PPP5C, PPT1, PRAF2, PRCP, PRDX1, PRDX2, PRDX3, PRDX5, PRDX6, PREB, PREP, PRKACB, PRKAR2A, PRKAR2B, PRKCSH, PRKG1, PRMT1, PRPF19, PRPF8, PRPH, PRPSAP2, PSAP, PSMA1, PSMA2, PSMA3, PSMA4, PSMA5, PSMA6, PSMA7, PSMA8, PSMB1, PSMB2, PSMB4, PSMB5, PSMB6, PSMC1, PSMC3, PSMC4, PSMC6, PSMD1, PSMD11, PSMD12, PSMD13, PSMD14, PSMD2, PSMD3, PSMD7, PSME1, PSME2, PSPC1, PTBP1, PTGES3, PTK7, PTPA, PTPN1, PUF60, PYCR1, PYGB, PYGL, PYGM, QARS1, QDPR, QPRT, RAB10, RAB11B, RAB12, RAB13, RAB14, RAB15, RAB2A, RAB2B, RAB30, RAB32, RAB33B, RAB35, RAB37, RAB39A, RAB3C, RAB3D, RAB43, RAB4A, RAB4B, RAB5A, RAB5B, RAB5C, RAB6A, RAB6B, RAB7A, RAB8A, RAB8B, RAC1, RAC2, RAC3, RACK1, RALYL, RAN, RANGAP1, RARS1, RARS2, RBBP5, RBM25, RBM39, RBM4, RBMXL1, RBP1, RCC2, RCN2, RDH11, RDX, RECQL, RET, RFTN1, RHOA, RHOC, RNH1, RNMT, RNPEP, RO60, RPA2, RPA3, RPL10A, RPL11, RPL12, RPL13, RPL13A, RPL14, RPL15, RPL18, RPL18A, RPL19, RPL22, RPL23, RPL26L1, RPL27, RPL27A, RPL29, RPL3, RPL30, RPL36, RPL4, RPL5, RPL6, RPL7, RPL7A, RPL8, RPL9, RPLP0, RPLP1, RPLP2, RPN1, RPN2, RPRD1B, RPS10, RPS11, RPS12, RPS13, RPS14, RPS16, RPS17, RPS18, RPS19, RPS2, RPS20, RPS23, RPS24, RPS25, RPS27A, RPS28, RPS3, RPS3A, RPS5, RPS6, RPS7, RPS8, RPS9, RPSA, RSU1, RTCB, RTL1, RTN4, RTRAF, RUVBL1, RUVBL2, S100A11, S100A7, S100A9, SAE1, SAFB, SAMM50, SAPCD2, SAR1A, SARM1, SARNP, SARS1, SART1, SART3, SCAMP3, SCARB2, SCCPDH, SCG2, SCRN1, SDHA, SEC11A, SEC13, SEC22B, SEC24C, SEC61B, SEPTIN10, SEPTIN11, SEPTIN14, SEPTIN2, SEPTIN6, SEPTIN7, SEPTIN8, SEPTIN9, SERPINB1, SERPINB6, SERPINH1, SET, SF3A1, SF3B1, SF3B2, SF3B3, SFN, SFPQ, SFXN1, SFXN3, SGSH, SGTA, SH3BGRL, SHMT2, SKI, SKP1, SLC16A1, SLC25A10, SLC25A11, SLC25A12, SLC25A13, SLC25A3, SLC25A31, SLC25A5, SLC25A6, SLC27A3, SLC3A2, SMAD1, SMAD3, SMARCB1, SMARCE1, SND1, SNRNP200, SNRNP70, SNRPB, SNRPD3, SNU13, SNX1, SNX4, SOD1, SORBS3, SORD, SOX1, SPTAN1, SPTBN1, SRP14, SRP68, SRP9, SRPRB, SRRM2, SRRT, SRSF1, SRSF11, SRSF3, SRSF4, SRSF5, SRSF6, SRSF7, SRSF8, SSB, SSBP1, ST13, STAT1, STIP1, STMN1, STMN2, STOML2, STRAP, STT3A, STUB1, STXBP1, SUB1, SUCLA2, SUGT1, SUMF2, SURF4, SYCE1L, SYNCRIP, SYNPO2, TAF15, TAGLN2, TALDO1, TARDBP, TARS1, TBCA, TBCE, TCERG1, TCOF1, TCP1, TES, TFRC, TGM2, TICRR, TIMM13, TIPRL, TKFC, TKT, TLE3, TLN1, TMED4, TMEM109, TMEM263, TMEM33, TMEM43, TMOD1, TMPO, TMT1A, TMX4, TNPO1, TNPO3, TNS3, TOLLIP, TOMM40, TOMM70, TOR1A, TOR1AIP1, TP53BP1, TPD52L2, TPI1, TPM1, TPM2, TPM3, TPM4, TRAP1, TRIM25, TRIM28, TRMT61A, TRMU, TSLIG3B, TUBA1A, TUBA3D, TUBA4A, TUBA8, TUBAL3, TUBB, TUBB1, TUBB2A, TUBB2B, TUBB3, TUBB4A, TUBB4B, TUBB6, TUBB8, TUBB8B, TUFM, TWF2, TXNDC17, TXNDC5, TXNL1, U2AF2, UBA1, UBA2, UBA3, UBA52, UBE2D3, UBE2N, UBE2NL, UBE2V1, UBQLN1, UBQLN4, UCHL1, UFM1, UGDH, UGGT1, UQCRC1, UQCRC2, UROD, USO1, USP14, USP5, USP7, VARS1, VAT1, VAT1L, VCL, VCP, VDAC1, VDAC2, VDAC3, VGF, VIM, VKORC1, VPS18, VPS26A, VPS35, VRK3, VTN, WARS1, WDFY2, WDR1, XPNPEP1, XPNPEP3, XPO1, XRCC5, XRCC6, XRN2, YBX1, YES1, YJEFN3, YWHAB, YWHAE, YWHAG, YWHAH, YWHAQ, YWHAZ, ZC3HAV1L, ZNF207, ZNF518A, ZYX
